Gene lists read by software from the paper's tables and supplementary files (Rummagene). Names were converted to human gene symbols, whatever the organism studied; row order is not kept.

Genes (19): ACTB, CA9, CD44, CDH1, CTNNA1, CTNNB1, ITGA2, ITGA3, ITGA5, ITGA6, ITGAV, ITGB1, ITGB3, ITGB4, ITGB5, ITGB6, MMP1, MMP11, MMP7
Column: etm-04-03-0355.nxml--Gene_symbol
Caption: SC cells under both normoxic (KD/SC ratio: 2.88) and hypoxic (KD/SC ratio: 1.96) conditions (**Table II**)  Relative differences in gene expression in the cell lines under conditions of normoxia and hypoxiaGene symbolCD44CDH1CTNNA1CTNNB1ITGA2ITGA3ITGA5ITGA6ITGAVITGB1ITGB3ITGB4ITGB5ITGB6MMP1MMP7MMP11

Genes (17): CD44, CDH1, CTNNA1, CTNNB1, ITGA2, ITGA3, ITGA5, ITGA6, ITGAV, ITGB1, ITGB3, ITGB4, ITGB5, ITGB6, MMP1, MMP11, MMP7
Column: etm-04-03-0355.nxml--Unnamed_0

Paper: PMC3503539
